Paper: PMC8756104
Source: Rummagene, which extracts columns of genes from supplementary tables. Genes are given as human symbols even where the study used another organism, and not in the table's order.

Column: sj-xlsx-1-gae-10.1177_25168657211006159.xlsx-SuppS1-Unnamed_2
Caption: sj-xlsx-1-gae-10.1177_25168657211006159 – Supplemental material for Differential DNA Methylation by Hispanic Ethnicity Among Firefighters in the United States  Click here for additional data file
Genes (12): GSTA1, GSTM1, EPHX1, PTGS2, CYP1B1, PTGS1, CYP1A1, GSTP1, UGT1A1, UGT1A6, GSTT1, UGT1A9
